Paper: PMC10987706
Source: Rummagene, which extracts columns of genes from supplementary tables. Genes are given as human symbols even where the study used another organism, and not in the table's order.

Column: fimmu-15-1308978.nxml-Table_1-Gene_name; Table_1.xlsx-Sheet2-Gene_name
Genes (25): ALKBH5, CBLL1, ELAVL1, FMR1, FTO, HNRNPA2B1, HNRNPC, IGF2BP1, IGFBP1, IGFBP2, IGFBP3, LRPPRC, METTL14, METTL16, METTL3, RBM15, RBM15B, RBMX, WTAP, YTHDC1, YTHDC2, YTHDF1, YTHDF2, YTHDF3, ZC3H13

Column: fimmu-15-1308978.nxml-Table_2-Unnamed_0
Genes (20): ALKBH5, CBLL1, ELAVL1, FMR1, FTO, HNRNPA2B1, IGF2BP1, IGFBP1, IGFBP2, LRPPRC, METTL16, RBM15, RBM15B, RBMX, WTAP, YTHDC1, YTHDC2, YTHDF1, YTHDF3, ZC3H13

Column: Table_2.xlsx-Sheet1-USP47
Genes (179): ABCA5, ABCB7, ABCD3, ABCE1, ACTMAP, ADSS2, AGPAT1, AGPS, ALG6, ANPEP, ANXA2R, APBB3, ARAP2, ATP6V0C, BCL3, BET1, BIRC3, BRIX1, BUB3, CETN3, CHD1, CHUK, CHURC1, CIMAP1B, CLK1, CLK4, COX6C, COX7B, CRLF3, CRYZL1, CSF2RB, CSF3R, DCUN1D4, DNAJB4, DPM1, DPY19L4, DTHD1, DTWD1, E2F5, ECHDC1, EIF4A2, FAM133B, FASTKD1, G2E3, GIMAP7, GK5, GOLT1B, GP1BB, GPSM3, GZMK, HERC4, HERC5, HLTF, HNRNPH3, HNRNPR, HSPE1, IFI44, IL18R1, IL18RAP, IPO11, IRAK4, IREB2, KBTBD2, KCNC3, KDM6B, KLHDC1, KLHDC2, KLHL24, KLRB1, KLRC1, KLRC3, KLRC4-KLRK1, KLRF1, KPNA5, LARS1, LDHB, LGALS9, LGALS9C, LINS1, LUC7L3, LYPLAL1, MICU2, MIDN, MKKS, MMADHC, MPIG6B, MRPL42, MYADM, N4BP2, NAE1, NDUFS1, NFAM1, NFE2, NFIC, NMRK1, NOAZFP, NRGN, NSUN6, NUP107, NUP133, NUP54, OMA1, OSCAR, PDCD10, PDCD4, PLSCR3, PNPLA2, PPP1R11, PRMT2IP, RAB18, RAB1B, RAD17, RANBP2, RANBP6, RARA, RARS1, RASGRP4, RAVER1, RHOBTB3, RNF44, ROGDI, RPAP3, RPS21, RPS27A, RPS27L, RPS29, RPS7, SEC62, SIGLEC16, SIGLEC9, SKIC3, SKP1, SMAD2, SNRPA1, SPI1, SPINT1, SPOPL, SRP54, ST14, STAB1, STXBP3, SUCLA2, SYF2, TAF1A, TAS2R19, TAS2R31, TAS2R4, TAS2R46, TAS2R50, TET3, TOP2B, TRAPPC8, TRMT61B, TTC39B, UCHL5, USB1, USP16, USP33, VBP1, VPS26A, WAS, WBP2, WDR3, XPO1, ZC3H11A, ZFAND6, ZFP36, ZFYVE16, ZNF208, ZNF266, ZNF267, ZNF385A, ZNF443, ZNF587B, ZNF675, ZNF780A, ZNF780B, ZNF845, ZYX
